Paper: PMC6751197
Source: Rummagene, which extracts columns of genes from supplementary tables. Genes are given as human symbols even where the study used another organism, and not in the table's order.

Column: 41467_2019_12166_MOESM3_ESM.xlsx-Supplementary_Table_1-Supplementary_Table_1_Guide_RNA_sequences; 41467_2019_12166_MOESM4_ESM.xlsx-Supplementary_Table_1-Supplementary_Table_1_Guide_RNA_sequences
Caption: Supplementary Data 1
Genes (5): LMO2, GRIK4, OLIG2, TAL1, PDGFRA

Column: 41467_2019_12166_MOESM7_ESM.xlsx-SF3E-Unnamed_0; 41467_2019_12166_MOESM7_ESM.xlsx-SF3F-Unnamed_0
Caption: 4 (P1 and O1) or 2 (other loci) biological replicates, respectively. Source data for **1f**  Source Data
Genes (13): LNX1, LRRC66, FIP1L1, CHIC2, GSX2, KIT, DCUN1D4, PDGFRA, RASL11B, SGCB, SPATA18, SCFD2, USP46
